Paper: PMC9569687
Gene lists read by software from the paper's tables and supplementary files (Rummagene). Names were converted to human gene symbols, whatever the organism studied; row order is not kept.

Column: ijms-23-11826.nxml--Murine_Genes
Caption: software (Bio-Rad Laboratories, Carlsbad, CA, USA). Specific primers are listed in Table 1 and **Table 2**  List of murine primer sequences for RT-qPCRTLR1TLR2TLR3TLR4TLR5TLR6TLR7TLR8TLR9ERdj4sXBP1IRE1αIL-6TNFGAPDH
Genes (13): DNAJB9, GAPDH, IL6, TLR1, TLR2, TLR3, TLR4, TLR5, TLR6, TLR7, TLR8, TLR9, TNF
